Paper: PMC3583847
Source: Rummagene, which extracts columns of genes from supplementary tables. Genes are given as human symbols even where the study used another organism, and not in the table's order.

Column: pone.0057582.pdf-0-Unnamed_0
Genes (10): BBS9 C12orf57 C3 C4A C5 C6 C7 C9 PLAC8 SUPT20H

Column: pone.0057582.pdf-1-Gene
Genes (20): ACVR1 ACVR2A AMH AR CALB2 CDH1 EGFR EPCAM ESRRA ESRRB FSHR HSD17B1 INHA INHBA INHBB MSLN PGR STAR VEGFA VIM
